Paper: PMC6003701
Source: Rummagene, which extracts columns of genes from supplementary tables. Genes are given as human symbols even where the study used another organism, and not in the table's order.

Column: v1.xml-Table_1-Gene_Symbol
Genes (9): AIF1, CCL2, GFAP, HMOX1, IFNG, IL1B, IL6, NOS2, TNF
